Gene lists read by software from the paper's tables and supplementary files (Rummagene). Names were converted to human gene symbols, whatever the organism studied; row order is not kept.

Genes (411): ABCB8, ABCF1, ABCF2, ABHD16A, ACBD4, ACO1, ACTG1, ACTN3, ACTR3C, ADAT2, ADGRF3, ADGRG6, ADORA2B, AGAP3, AGER, AGPAT1, AIF1, AIG1, AP5B1, APOM, APTX, AQP3, ARHGAP27, ARL16, ARL17A, ARL17B, ARL2, ASAP3, ASIC3, ASPSCR1, ASXL2, ATF6B, ATG9B, ATP6V1C1, ATP6V1G2, AZIN1, B4GALT1, BAALC, BAG1, BAG6, BAHCC1, BAIAP2, BANF1, BANK1, BATF2, BBS1, BDH2, BRMS1, C11orf68, C2, C4A, C4B, C6orf136, C6orf47, CAPN1, CARD14, CATSPER1, CBR1, CBR3, CBX1, CCDC137, CCDC144A, CCDC57, CCDC85B, CCHCR1, CCS, CD109, CD248, CDC27, CDC42BPG, CDC42EP2, CDCA5, CDK5RAP3, CENPE, CENPV, CFL1, CGAS, CHMP6, CHPF2, CISD2, CLIC1, CLIC4, CLIC6, CNIH2, CNR2, COPS3, COPZ2, CRYGN, CSNK1D, CSNK2B, CTSF, CTSW, CUEDC1, CYP21A2, DCAF12, DCAF13, DCAKD, DCXR, DDAH2, DDR1, DDX39B, DDX43, DHX16, DNAJA1, DNAJC27, DNMT3A, DOP1B, DPF2, DPP3, DRAP1, DRC1, DTNB, DXO, DYNLL2, E2F2, EEF1A1, EFCAB13, EFEMP2, EFR3B, EFTUD2, EGFL8, EHBP1L1, EHD1, EHMT2, EIF1AD, ELOA, ENDOV, FAAP100, FAM89B, FASN, FASTK, FAU, FIBP, FKBPL, FLCN, FLOT1, FMNL1, FSCN2, FUCA1, FUCA2, FZD6, GALE, GALNT11, GAREM2, GDPD1, GFAP, GIMAP1, GIMAP2, GIMAP4, GIMAP5, GIMAP6, GIMAP7, GIMAP8, GNL1, GOSR2, GPANK1, GPS1, GTF2H4, HADHA, HADHB, HEXIM1, HEXIM2, HGS, HIGD1B, HIVEP2, HLA-B, HLA-C, HLA-E, HMGCL, HOXB2, HOXB3, HOXB4, HOXB7, HOXB9, HSPA1A, HSPA1B, HSPA1L, ID3, IER3, IFNLR1, ITGB3, KANSL1, KAT5, KCNE1, KCNH2, KCNK7, KCNQ5, KHDC1, KIF24, KIF3C, KLC2, KLF10, KPNB1, LDLRAP1, LMTK1, LRRC37A, LRRC37A2, LRRC45, LRRC46, LRRC61, LRRC75A, LSM2, LST1, LTA, LTB, LTBP3, LTV1, LY6G5B, LY6G5C, LY6G6C, LYPLA2, MACO1, MAJIN, MAN1C1, MANBA, MAP3K11, MAP3K14, MAP4K2, MAPT, MCRIP1, MDC1, MED9, MEN1, MICA, MICB, MKS1, MPO, MPRIP, MRPL10, MRPL12, MRPL49, MRPS18B, MRPS23, MSH5, MSI2, MTFR1L, MTMR4, MTO1, MUS81, MYL4, NAALADL1, NCALD, NCOR1, NCR3, NDUFAF8, NDUFB6, NELFE, NEU1, NFE2L1, NFKB1, NFKBIL1, NFX1, NIPAL3, NMT1, NOL6, NOS3, NPEPPS, NPLOC4, NPTX1, NRM, NSF, NT5M, NUB1, NUDT2, OSBPL7, OTOF, OXLD1, PACS1, PAFAH2, PAQR7, PBX2, PCNX3, PDE6G, PDIK1L, PELI3, PEMT, PHACTR2, PIGL, PITHD1, PLCD3, PLD6, PLEKHM1, PNPO, PNRC2, POLA2, POMC, POU5F1, PPP1R18, PPP2R5B, PPT2, PRKAG2, PRR11, PRR15L, PRR3, PRRC2A, PRRT1, PRSS3, RAB10, RAD51C, RAI1, RARRES2, RASD1, RBM14, RCAN1, RCAN3, RELA, REPIN1, RFNG, RHCE, RHD, RHEB, RIGI, RIN1, RNASEH2C, RNF213, RNF43, RNF5, RPL11, RPP21, RPTOR, RRM2B, RSRP1, RUNX1, RUNX3, SAC3D1, SAPCD1, SART1, SCRN2, SCYL1, SELENOI, SELENON, SETD4, SF3B2, SGSH, SIPA1, SKA2, SKAP1, SKIC2, SLC16A3, SLC17A5, SLC25A32, SLC25A45, SLC26A11, SLC29A2, SLC35F6, SLC38A10, SLC39A8, SLC4A2, SLC9B2, SMARCD3, SMG8, SMU1, SNX11, SNX15, SNX32, SP2, SPATA32, SPDYC, SREBF1, SRRM1, SRSF10, STMN1, STPG1, SUPT4H1, SYVN1, TBKBP1, TCEA3, TCF19, TEPSIN, TEX14, TIGD3, TM7SF2, TMEM176A, TMEM176B, TMEM50A, TMUB1, TNF, TNFRSF13B, TNXB, TOM1L2, TOPORS, TRIM10, TRIM26, TRIM37, TRIM39, TRPV2, TSGA10IP, TSPAN10, TSPOAP1, TTC19, TUBB, UBAP1, UBAP2, UBE2D3, UBE2R2, UBR5, VARS2, VEZF1, VTA1, VWA7, WDR86, WHR1, WNT3, YIF1A, ZBTB12, ZDHHC24, ZFPL1, ZNF287, ZNF624, ZNF775, ZSWIM7
Column: aging-15-205106-s004.xls-S2-Supplementary_Table_2_Results_of_the_colocalization_analysis_for_IgG_galactosylation_signals_and_eQTL_signals_for_gene_in_the_discovered_genomic_loci
Caption: MIR-142, EEF1A1 and MTO1 whose expression patterns colocalize with IgG galactosylation (PP4 > 75%) (**Supplementary Table 2**)

Genes (47): ABCF2, AP5B1, APTX, AQP7, ARHGAP27, ARL17A, ARL17B, ASXL2, BAG1, CGAS, CHMP5, CHPF2, CISD2, CRHR1, DNAJA1, GBX1, GPS1, GRHL3, ITGB3, KANSL1, KPNB1, LRRC37A, LRRC37A2, MANBA, MAPT, MTO1, NDUFAF8, NFX1, NIPAL3, NSF, ODF1, OOEP, PLEKHM1, RAD51C, RCAN3, RRM2B, SMU1, SPINK4, SPPL2C, SRRM1, STH, STPG1, SUPT4H1, TBX21, TEPSIN, TMEM176A, UBR5
Column: aging-15-205106-s003.xls-S1-Unnamed_4
Caption: a benign aa change. The details on position and aa changes are listed in **Supplementary Table 1**

Genes (7): EEF1A1, HIVEP2, KIF3C, MANBA, NFKB1, SLC38A10, TNFRSF13B
Column: aging-15-205106-s006.xls-S4-Unnamed_2
Caption: we successfully upregulated all selected loci except SLC38A10 and HIVEP2 (Supplementary Figure 3A and **Supplementary Table 4**)

Paper: PMC10781487
